Source: Rummagene, which extracts columns of genes from supplementary tables. Genes are given as human symbols even where the study used another organism, and not in the table's order.

Genes (43): ANAPC11, CHFR, CUL1, CUL2, CUL5, ITCH, MDM2, NEDD4, PRKN, PSMC2, PSMC3, PSMC4, PSMC6, PSMD1, PSMD13, PSMD14, SAE1, SIAH2, SMURF1, UBA1, UBB, UBC, UBE2D1, UBE2D2, UBE2D3, UBE2K, UBE3A, UBE3C, UBOX5, UBR2, UBR5, UCHL1, UCHL3, USP10, USP13, USP14, USP2, USP21, USP22, USP33, USP5, USP7, WWP1
Column: v1.xml-TABLE_II-Unnamed_0

Paper: PMC4461056
